Paper: PMC13761496
Gene lists read by software from the paper's tables and supplementary files (Rummagene). Names were converted to human gene symbols, whatever the organism studied; row order is not kept.

Column: v1.xml-Table_2-Gene
Genes (6): CYP17A1, LDLR, ACTB, STAR, SCARB1, CYP11A1
